Paper: PMC12281797
Gene lists read by software from the paper's tables and supplementary files (Rummagene). Names were converted to human gene symbols, whatever the organism studied; row order is not kept.

Column: 13104_2025_7324_MOESM3_ESM.xls-Table_S1-Unnamed_5
Genes (601): PADI2 KCTD8 VAC14 COBL SHANK3 DCDC2B HDLBP MORC1 NCOR1 CACHD1 SSBP3 LHFPL2 SLC1A7 FTCD SH3BP5L ABCC4 ADAMTS2 DIP2C TMPRSS3 COL2A1 HIF3A LARS2 CACNA1S MYO3A KLF9 MYOF SLC2A6 CDC20 ARL15 RPS6KA2 PKNOX2 RNF216 DENND1B JARID2 ATP6V0D1 DOCK4 NEXN PLAAT5 GPD1L EPDR1 RBMS2 LIG1 PLA2G4D RCBTB1 MTSS1 CDK17 ABCC10 SNTB1 PARP14 NPHP1 MPHOSPH8 HNRNPU ABCC1 LZTFL1 HTRA4 UXS1 PTGS1 FHL2 STK10 LARP4B LMAN1L MROH1 NAV2 SIGLEC15 DPP9 EBF3 FAM168A STK32C IGSF22 GAB2 CAMTA2 CASR CBFA2T2 TCN1 ZNF366 DERL1 ZFAND3 LHFPL6 MYO1E CDHR2 ZNF827 SLC2A5 OPN1SW XPO6 STARD13 PAQR5 ACP5 RAPGEF4 LDB3 NT5DC2 KCNS3 HK3 WDR20 NR2F2 KCNB1 FTO LIMS1 THSD7A MAP3K14 GRIN1 SMAP2 TUBA1A SLC18A2 RFX2 DPYD EMP2 FOXI1 NKAIN2 PFKFB3 TRAPPC3 DPH2 HOXA4 ZDHHC16 WWTR1 DNAJA4 AFG2A TMEM250 LRMDA PXK RGS12 TANGO2 AQP4 TEK RAI1 MAP3K20 BACH2 BAHCC1 GNAQ SLC36A1 MUSK ANK3 AUTS2 SMAD3 PALMD PSEN2 LMTK1 PDIK1L SDHAF3 C8orf44-SGK3 HUNK CCN5 SMOC2 SENP2 RGL1 SH3PXD2B RGR FGFR4 C2 ABI3BP VPS37C CAPG BANP PANK3 C5 NR4A2 CDH11 DOT1L EBF4 KRTAP10-5 FGF1 C11orf21 DNAH7 PLCH1 SEPTIN9 HOGA1 SLC12A4 INSR VASP FAM186B SIPA1L3 UNC80 MYH10 ZNF516 EXT1 NCAM2 MCF2L TCEA3 ANKRD6 BAIAP2L1 DPT DSCAM SCG5 IRS1 ERBB2 SORCS2 ARHGAP21 DNPH1 SIX2 PLD3 RBMS1 PTPRN2 PROX1 SCARB1 RHBDF1 JDP2 IFFO1 DDR2 ARL10 BMPR1A GDNF MPDZ ST8SIA3 CARMIL2 SV2C DISC1 TPT1 ANK1 KAZN LGI1 CTBP2 VIPAS39 BIN3 TRAF3IP3 FAM124A ADPGK SLC35B2 FGGY AP2M1 SEPHS1 ABTB2 PMEPA1 NTSR1 ADGRD1 MAST4 MACROD2 BTBD9 SOX6 BIRC5 SKAP1 LHFPL5 DPP6 UBXN7 LPCAT2 HELZ2 TRAPPC3L MRTFB GSDME KCNMA1 BCAS3 GALNT7 KLHL31 ACTN1 STK24 ST3GAL2 STRADB NFKBIA RGS10 CDH13 NLGN2 CMSS1 SAMD4A WFS1 ZDHHC14 OBSL1 PPP2R2B MYBPHL COPA ZNF385D PTPN6 PTPRK CREB3L1 NFIC KIAA0513 AMD1 PEAK1 MYT1L STK3 PSMA7 ARAP3 PPP6R2 C1QTNF1 SHANK2 DENND2D DUSP16 PHACTR1 SLC10A7 TGFBR3 INO80 OR6M1 PLBD1 RNLS BCL7A FAM120B REEP5 MARF1 FOXN3 MYOZ2 IQSEC1 DYNC1LI2 RAP1GAP CLSTN3 ANKRD17 SPAG16 TANC1 ZFPM1 PRMT7 PLB1 P4HA1 DOCK9 DENND2B HMGXB3 ULK4 TNFRSF1A UBXN6 PCBP2 PIK3CG NEB CDRT4 DCSTAMP DNAJC5 TERT DNAH10 TAS1R3 VPS13D SMYD3 SGCZ POMGNT2 IRF5 POLR3C DQX1 FSTL5 HINFP STAU2 ZC3H12D EPM2AIP1 FER1L5 GABRR1 SDK1 LARGE1 SGSM2 WIPI2 SEMA5B ST3GAL1 ADGRB2 PYGM PTPN9 VCAM1 IFRD1 NFATC1 VENTX COQ10A FBXL18 LACTB MYL11 PYROXD2 NRG1 ALX4 COL11A1 MAP3K12 SCRT1 SOX8 FMN1 RFTN1 MAP3K3 ZBP1 SIK2 UTS2B ASIC3 RORA C4orf17 VWA5B1 RNF166 SEMA3C OSM ESRRG FCN3 SLC22A11 NRF1 CAMK1D KCNAB2 ESAM FRK TLNRD1 GALP RBMS3 MOBP RPRD1B CAST SPART AHDC1 ZNF488 RBFOX3 PRR15L HPCAL4 PRUNE2 RNF40 AIM2 E2F5 WDFY4 GAS2L1 CSRNP1 RPS15A RHOBTB2 MMP20 TNIK ATP6V0A1 NUDT3 ATP10A MYH6 DUSP1 ARHGAP15 GLT1D1 GPR68 DPP4 HEBP1 B4GALT1 CRLF3 TMC8 RBFOX1 DGKI CRACR2B KRABD3 TNXB SUCLG1 FCGRT MACF1 GTF2F2 MMP23B LZTS2 S100B MAGI1 TRAK1 GLI2 WDR59 CLSTN1 TRAPPC12 RAD51B FNIP2 ENPP2 LPCAT1 BTBD3 TNFRSF25 BCKDHB DTX1 ZBTB46 CRTC3 CD5 IRF7 ERC1 FHIT DGKZ DNAJC5G HTRA1 ST6GAL1 TMED5 SLMAP ANKRD66 DIPK1A C1QTNF7 RNASEH2B DHRS12 MAST2 DENND1A BCL2L14 KCNQ3 TRIL STOX1 FAM110D RAB30 LRRC73 SYNE1 UNKL ADAMTS5 GNA11 TCF7 ZBTB20 REX1BD PDIA5 NOTCH1 RSPRY1 GRK5 WFIKKN2 INTS1 SGCE CALML4 NADK LRP2 LDLRAD4 TRAPPC9 TIAM1 CASZ1 CPT1B PRKCE MTERF4 DST NFIB TBC1D5 TRAM2 CCNH LONP2 PRICKLE1 TRIOBP ETV6 ZNF423 FBXO46 SFMBT2 GPRC5A DNM2 DLK1 ANP32B TBC1D22A CACNA2D3 TMC1 FAAP20 DOCK8 CILP MGAT4C SGCG PTK2 MOB3C SCAF4 PARP10 TOX2 TNFRSF19 ARSG FNDC3B PNPLA6 LTBP1 ROBO2 OBSCN S100A13 SMYD4 HACL2 CFDP1 PSMG3 USH1C TTC23L TGOLN2 PPP1R2 BAG3 ABR MACROD1 TENM4 TMEM229A HHATL PTPRE TMTC2 FAM131A SOBP ASIC2 GNAI3 PROM1 TESPA1 RB1 ENTREP2 TTPAL AOPEP GAS7 CUX2 KY TBC1D19 KCNE4 PPIE TNIP1 PDE7A CAMK2G FAM110B CRYGD ADAM11 SHOX2 ITPR1 AGAP1 EVI5 IRAG1 TMEM63C TBC1D2 CHCHD3 GALNTL6 CFAP61 CA7 NUP155 PRDM16 SNX30 CCL1 CPA6 RIC8B PINK1 SAYSD1 NBEAL2 TRIM27 ANO8 KSR1 PCED1B PDGFA LAMB4 CDH15 STAT5B TJAP1 MIB2 SEMA4A PACSIN2 NRN1L B3GALT4 SPECC1 FOXK2 ARHGAP30 STAT3 AK3 PCSK6 BCAS4 DOK2

Column: 13104_2025_7324_MOESM3_ESM.xls-Table_S5-Table_S5_List_of_binary_mutations_affecting_DNAm_score
Genes (246): SZT2 LRRN2 OR4A16 CHRDL2 USH2A POM121L12 IL16 MAP2 RALGAPA1 TMEM131 PPP1R3A MYH11 ABCB5 L1CAM PTH2R EML1 DDX42 BDP1 SLITRK4 CCDC102B LHX8 PRR12 VWA5B1 PABPC5 MRC1 DNAH8 TRPS1 CHD1L GRM6 EGFR NCOR1 CATSPER1 FLT1 MALRD1 CYP4X1 TRAF3IP3 DSG4 SEZ6L GLIPR1L2 STK11 C10orf71 CDK13 TRHR ADGRL2 PRUNE2 ADAMTSL4 TCP11 CTSG SSC5D SLCO1A2 XRN1 CD1A ARHGAP39 DOCK10 KRT6A ZEB1 NFKBIE AP3B1 MCF2 TMPRSS15 RPRD2 USO1 ZFHX2 PEG3 SH3RF3 DOCK7 COL24A1 SMOC2 CHD9 SNTG1 PACS2 NIM1K ATR PLXNB2 LRPPRC NOS1 FAM135B NRG1 ASTN1 GABRA2 LCT PTPRC YLPM1 FREM2 KCNQ3 COL11A2 ZNF438 ANKRD30B MYL3 SPATA31D1 VPS35L HCN4 BCR ANKS1B ZNF98 RAG1 ANKRD20A1 NFATC1 CTNND2 SLC4A8 TP53 FERMT3 RBMXL3 JMJD1C PDCD11 ITGA2 CHI3L2 PLCB4 PREP TP63 SLITRK6 DMBT1 PSD RAD50 TMEM151A UNC80 VPS13B RBMXL2 NT5C1B PRKCG PRDM10 NSD3 DOCK2 MYO9B ZNF492 PTPRM KCNC4 DNTT PREX2 TMEM150B NTRK3 ING3 PBRM1 OR1N2 ALOX5 GABRA1 ARHGAP45 PRKDC CENPC NCOA3 PCF11 CNGA4 SCUBE1 PLXNA4 KLHDC4 RBFOX1 ADAMTS3 ADGRL3 KIF5C DNAH3 CEP250 PGK2 SACK1E COLEC12 FBXW10B PCDHA1 PNPLA1 OR2F2 TET2 SHROOM2 COL2A1 SETD2 ZNF835 ZNF208 SLC8A1 TECRL FMNL3 CACNA1H LYST OR4D9 TENM2 DNAH14 KLHL4 KDM5C EML6 KCNH5 ADAM29 SNTG2 ADAM19 SERPINA11 AGBL1 PTPRB ACAN ZP4 ZBTB5 ADAMTS2 PSG2 FRMD4B ADGRV1 CEP95 SH3GL1 ABCA5 VANGL2 IRX1 ADGRB2 NFKBIZ OXR1 DSCAM CDH19 OR8B4 HOXA10 LEKR1 TMEM132C TANC2 RAD21L1 FLT3 CRTAC1 MAGEB18 AGTPBP1 PKD1 MYH14 ADAM32 SV2B COLGALT2 NYNRIN CRIM1 PCDHA10 PSG11 MYCBP2 FAM171B PHLDB2 STXBP5L VPS13A DGKB KIRREL2 MGAM2 BRIP1 SHISA7 LRFN1 OR5J2 ANKRD33B ABCC9 TBC1D30 RNF123 ARHGEF18 PALLD DOCK3 SHISA9 MAP3K19 OR2L2 CUX2 KIF13A GRID1 SFMBT2 CNOT12 KIDINS220
